Paper: PMC13624099
Source: Rummagene, which extracts columns of genes from supplementary tables. Genes are given as human symbols even where the study used another organism, and not in the table's order.

Column: v1.xml-Table_1-Gene
Genes (7): ACAN, COL2A1, IL10, ADAMTS5, SOX9, MRC1, MMP13
